Paper: PMC6991630
Gene lists read by software from the paper's tables and supplementary files (Rummagene). Names were converted to human gene symbols, whatever the organism studied; row order is not kept.

Column: JCMM-24-1245.nxml--Variables
Caption: involved in cell adhesion, positive regulation of cell motility and WNT signalling pathway (Figure **2**)  mRNA significantly associated with the recurrence‐free survival in Training dataset. T/N: expression in ccRCC samples/expression in normal kidney samplesSTAT6CD19MAP4K1FGF2DCN
Genes (5): STAT6, MAP4K1, DCN, CD19, FGF2
